Paper: PMC1884148
Gene lists read by software from the paper's tables and supplementary files (Rummagene). Names were converted to human gene symbols, whatever the organism studied; row order is not kept.

Column: 1746-6148-3-7.nxml--Combined_Cell_lines
Caption: succinate dehydrogenase flavoprotein subunit A [SDHA], TATA box binding protein [TBP] and tyrosine 3-monooxygenase/tryptophan **5**  Sequences for primers and probes for candidate reference genes used in the study (5'-3' direction)GAPDHACTBB2MHMBSHPRTRPL13ASDHATBPYWHAZ
Genes (7): ACTB, HMBS, HPRT1, RPL13A, SDHA, TBP, YWHAZ

Column: 1746-6148-3-7.nxml--DH82_Cells
Genes (7): ACTB, B2M, GAPDH, HPRT1, RPL13A, TBP, YWHAZ

Column: 1746-6148-3-7.nxml--K6_Cells; 1746-6148-3-7.nxml--Healthy_Ligament
Genes (7): ACTB, B2M, GAPDH, HMBS, HPRT1, RPL13A, TBP

Column: 1746-6148-3-7.nxml--Combined
Genes (7): ACTB, GAPDH, HMBS, HPRT1, RPL13A, SDHA, YWHAZ

Column: 1746-6148-3-7.nxml--Normal_fat_pad
Genes (7): ACTB, B2M, GAPDH, HMBS, HPRT1, SDHA, YWHAZ

Column: 1746-6148-3-7.nxml--OA_Fat_pad
Genes (7): ACTB, B2M, HMBS, RPL13A, SDHA, TBP, YWHAZ

Column: 1746-6148-3-7.nxml--Healthy_Cartilage
Genes (7): B2M, GAPDH, HMBS, HPRT1, RPL13A, TBP, YWHAZ

Column: 1746-6148-3-7.nxml--OA_cartilage
Genes (7): ACTB, B2M, GAPDH, HMBS, RPL13A, SDHA, YWHAZ

Column: 1746-6148-3-7.nxml--Ruptured_Ligament
Genes (7): ACTB, B2M, GAPDH, HMBS, RPL13A, TBP, YWHAZ

Column: 1746-6148-3-7.nxml--Gene
Genes (9): ACTB, B2M, GAPDH, HMBS, HPRT1, RPL13A, SDHA, TBP, YWHAZ
